Source: Rummagene, which extracts columns of genes from supplementary tables. Genes are given as human symbols even where the study used another organism, and not in the table's order.

Genes (10): PDGFRB, ABCG2, PDGFRA, FLT3, FLT4, KDR, ABCB1, ABCC1, FGFR1, FLT1
Column: ol-18-03-2220.nxml--Transporter
Caption: total volume of 25 µl/probe with 1.5 µl gene-specific QuantiTect primers (Qiagen; listed in **Table III**)  Primers used for reverse transcription-quantitative PCRABCB1ABCC1ABCG2FGFR1FGRF2FGRF3FGRF4FLT3cKITPDGFRAPDGFRBVEGFR1VEGFR2VEGFR3c-fms

Paper: PMC6676536
